Paper: PMC7507393
Gene lists read by software from the paper's tables and supplementary files (Rummagene). Names were converted to human gene symbols, whatever the organism studied; row order is not kept.

Column: BRB3-10-e01765-s001.docx-0-MCCC1
Caption: panel covering 136 most prevalent extrapyramidal disease‐associated genes, was performed (Additional file 1: Table **S1**)  Table S1  Click here for additional data file
Genes (19): ABCB7 ADCY5 ATP13A2 ATXN1 ATXN10 CHMP2B COASY DNAJC6 HS1BP3 HTT KCND3 KMT2B LRP10 LRRK2 PRAF2 PRKRA SNCB TDP1 TENM4

Column: BRB3-10-e01765-s001.docx-0-CRAT
Caption: panel covering 136 most prevalent extrapyramidal disease‐associated genes, was performed (Additional file 1: Table **S1**)  Table S1  Click here for additional data file
Genes (18): ATP2B3 ATXN2 CACNA1A CACNA1B DAGLA ECM1 GCH1 GIGYF2 GRN MAPT PDYN SIPA1L2 SLC19A3 SLC30A10 SNCAIP SYNJ1 TOR1A TTBK2

Column: BRB3-10-e01765-s001.docx-0-REPS1
Caption: panel covering 136 most prevalent extrapyramidal disease‐associated genes, was performed (Additional file 1: Table **S1**)  Table S1  Click here for additional data file
Genes (18): ADH1C ATXN3 CIZ1 DNAJC13 DRD5 HPCA HTRA2 MYORG NDUFS4 NPC1 NR4A2 PPP2R2B PRRT2 SLC39A14 SPG11 TARDBP TH TOR1B

Column: BRB3-10-e01765-s001.docx-0-DNAJC12
Caption: panel covering 136 most prevalent extrapyramidal disease‐associated genes, was performed (Additional file 1: Table **S1**)  Table S1  Click here for additional data file
Genes (18): APTX ATP6AP2 C19orf12 CHCHD2 COL6A3 FGF14 FXN KCNC3 NOTCH2NLC PLA2G6 PLEKHG4 RAB39B SLC18A2 SNCA SPTBN2 STX1B TUBB4A VPS13A

Column: BRB3-10-e01765-s001.docx-0-CP
Caption: panel covering 136 most prevalent extrapyramidal disease‐associated genes, was performed (Additional file 1: Table **S1**)  Table S1  Click here for additional data file
Genes (18): AFG3L2 ATM COQ2 DCAF17 DRD2 DRD3 FBXO7 FTL GBA1 GNAL PRKCG PRKN RAB29 SLC6A3 THAP1 TIMM8A VPS13C ZNF592

Column: BRB3-10-e01765-s001.docx-0-MC1R
Caption: panel covering 136 most prevalent extrapyramidal disease‐associated genes, was performed (Additional file 1: Table **S1**)  Table S1  Click here for additional data file
Genes (18): ATP7B ATXN7 DCTN1 FA2H FBXW7 GCDH GLUD2 ITPR1 JAM2 KCTD17 PANK2 PINK1 POLG SETX SLC2A1 TGM6 TWNK VPS35

Column: BRB3-10-e01765-s001.docx-0-PSEN1
Caption: panel covering 136 most prevalent extrapyramidal disease‐associated genes, was performed (Additional file 1: Table **S1**)  Table S1  Click here for additional data file
Genes (18): ACTB ANO3 ATP1A3 ATXN8 EIF4G1 FUS GJD2 HMOX1 INPP5F PACRG PARK7 SGCE SPR STUB1 TAF1 TBP UCHL1 WDR45
